Paper: PMC13593615
Gene lists read by software from the paper's tables and supplementary files (Rummagene). Names were converted to human gene symbols, whatever the organism studied; row order is not kept.

Column: szag078_supplementary_data.pdf-0-GENE
Genes (11): HNF4A, WT1, NPHS1, LRP2, SCNN1A, SYNPO, CDH16, HAVCR1, NPHS2, CUBN, CDH1
